Source: Rummagene, which extracts columns of genes from supplementary tables. Genes are given as human symbols even where the study used another organism, and not in the table's order.

Genes (8): ALB INS TP53 AKT1 PRDM10 GAPDH IL6 SRC
Column: GHFBB-11-S104.nxml--display_name
Caption: genes and the hubs of the sub-network are shown in the figure 3 and **table 2**  Hub nodes of PPI sub-network of SRC, TP53, and 50 related genesHRASMYCPIK3CAPIK3CBPIK3CDPIK3CGSRCTP53

Genes (8): PIK3CB PIK3CA MYC PIK3CG PIK3CD SRC TP53 HRAS
Column: GHFBB-11-S104.nxml--Gene_name
Caption: genes and the hubs of the sub-network are shown in the figure 3 and **table 2**  Hub nodes of PPI sub-network of SRC, TP53, and 50 related genesHRASMYCPIK3CAPIK3CBPIK3CDPIK3CGSRCTP53

Paper: PMC6347985
